Paper: PMC5206422
Gene lists read by software from the paper's tables and supplementary files (Rummagene). Names were converted to human gene symbols, whatever the organism studied; row order is not kept.

Column: BMRI2016-3684875.nxml--Unnamed_3
Caption: downregulated mRNAs were significantly differentially expressed in IDD compared with the control group (Supplementary **Table 4**)  The top 10 upregulated and downregulated mRNAs between IDD and control groupsGene symbolSIPA1L2KMT2EPAAF1ARMC10RTN4MAP3K3MEF2ADIP2ASLC5A3POC5
Genes (6): ALG6, IL10RA, INAFM1, LIFR, LMCD1, MTMR11

Column: BMRI2016-3684875.nxml--Upregulated_mRNAs
Genes (10): ATM, BTBD18, CEP192, EPB41L2, LPP, NCSTN, PDZD2, PRKCSH, PRRC2C, SH3BP2

Column: BMRI2016-3684875.nxml--Unnamed_2
Genes (10): ARMC10, DIP2A, KMT2E, MAP3K3, MEF2A, PAAF1, POC5, RTN4, SIPA1L2, SLC5A3

Column: 3684875.f10.docx-0-Up-regulated_mRNA
Genes (25): ABI3BP, ANGPTL6, AP2S1, ARHGEF9, CHPT1, COL11A2, CRIP1, DGKZ, EEF1B2, HMBOX1, IGFBP4, LRRC15, NPC2, PCBP2, PTP4A3, RABEP2, RGS11, RPS2, RSPO3, SELPLG, SH3TC1, SNRPB, TAF9, THADA, VTI1B

Column: 3684875.f10.docx-0-Down-regulated_mRNA
Genes (10): FASTKD4, KCNN4, KLF10, NCOR2, PEX5, RAI2, SAR1B, SMARCA4, ZNF84, ZSCAN18
